Paper: PMC9253848
Source: Rummagene, which extracts columns of genes from supplementary tables. Genes are given as human symbols even where the study used another organism, and not in the table's order.

Column: mmc5.xls-ST2-Supplementary_Table_ST2_Comparison_of_changes_in_frequencies_and_cellular_prevalence_of_mutated_genes_at_diagnosis_TP1_and_on_progression_TP2
Genes (139): COL6A5 TP53 PCDHA3 RFC2 MUC2 POLE DIS3 ADGRV1 USH2A ZNF208 SMARCA4 PML ZAN FANCM MAGI3 PIK3R1 ATRX BRAF KALRN ERBB4 GOLGB1 PTPRQ RELN HLA-DRB1 ABCA12 CDK13 TSC1 MERTK RIN2 KDM3B AKAP13 DNAH10 RB1 IRF4 TTN ATR TUSC3 LOXHD1 ERCC3 RFC1 BIRC3 POLD1 SMO RICTOR ZNF462 RYR3 BLTP1 LAMA1 SLITRK3 PTPN11 PER3 DDR2 PTPRF VCAN RYR2 KMT2A MAGEL2 FGFR4 KCNMA1 LRP1B MUC16 COL12A1 MACF1 ABCA13 SF3B1 ASXL1 MET ZFHX3 SPTBN4 PKHD1 CCND1 ETV6 FLG CBFB KNL1 SLX4 AXL TRRAP ATP10A PLEKHA5 FSIP2 HIVEP3 PRKDC RRBP1 DDR1 TYRP1 WDFY3 MLH1 EGR1 GNAQ FREM2 BLM SYNE1 PCLO AKAP9 RAD51C CSMD3 AHNAK2 ERBB3 XRCC3 ICOSLG NTRK3 FGFR3 KIT ADAMTS9 ALK DAXX DST CSMD1 GGA2 SVEP1 CSF3R MLH3 DNAH5 FAT1 MYC FLT4 DNAH9 FCGBP TET2 APC KRAS CYLD TEK MASP1 NRAS FAT3 ATM NTRK2 FAM47A BSN RPTOR RAD52 JAK2 MTOR PKHD1L1 BDP1 BRIP1 U2AF1
